Paper: PMC6890706 (part 2 of 5)
Source: Rummagene, which extracts columns of genes from supplementary tables. Genes are given as human symbols even where the study used another organism, and not in the table's order.

Column: 41467_2019_13329_MOESM6_ESM.xlsx-Supplementary_Data_3-Unnamed_83
Caption: to Cluster A and Cluster C separately (Bonferroni-corrected p value < 0.0001; Supplementary Data **3**)  Supplementary Data 3
Genes (11): ATF4, HMOX1, EIF3A, DNA2, FUT2, EMP3, CAMK2G, CNN1, CENPU, CATSPER2, GREM1

Column: 41467_2019_13329_MOESM6_ESM.xlsx-Supplementary_Data_3-Unnamed_84
Caption: to Cluster A and Cluster C separately (Bonferroni-corrected p value < 0.0001; Supplementary Data **3**)  Supplementary Data 3
Genes (10): HOXB9, CNP, MND1, HTRA1, CATSPER3, EIF3I, F10, CARM1, DNAJB6, ATG12

Column: 41467_2019_13329_MOESM6_ESM.xlsx-Supplementary_Data_3-Unnamed_85
Caption: to Cluster A and Cluster C separately (Bonferroni-corrected p value < 0.0001; Supplementary Data **3**)  Supplementary Data 3
Genes (11): GALE, EIF3K, F3, DNMT3A, ID2, HS3ST1, CNRIP1, ATIC, MRPL9, KNL1, CATSPER4

Column: 41467_2019_13329_MOESM6_ESM.xlsx-Supplementary_Data_3-Unnamed_86
Caption: to Cluster A and Cluster C separately (Bonferroni-corrected p value < 0.0001; Supplementary Data **3**)  Supplementary Data 3
Genes (11): CASP2, CAV1, NIBAN1, HSPA5, EIF3L, DNMT3B, IGFBP2, ATM, MSH2, GRHL2, COL12A1

Column: 41467_2019_13329_MOESM6_ESM.xlsx-Supplementary_Data_3-Unnamed_87
Caption: to Cluster A and Cluster C separately (Bonferroni-corrected p value < 0.0001; Supplementary Data **3**)  Supplementary Data 3
Genes (11): CCDC141, BIK, DPPA4, COL14A1, DIPK1A, IDS, EIF4A1, ATP11B, SPDL1, MYBL2, IGFBP3

Column: 41467_2019_13329_MOESM6_ESM.xlsx-Supplementary_Data_3-Unnamed_88
Caption: to Cluster A and Cluster C separately (Bonferroni-corrected p value < 0.0001; Supplementary Data **3**)  Supplementary Data 3
Genes (11): IER3, RAPGEFL1, COL16A1, FAP, ATP13A3, DSCC1, DRC1, NCAPG, IGFBP4, CCNA1, EIF4B

Column: 41467_2019_13329_MOESM6_ESM.xlsx-Supplementary_Data_3-Unnamed_89
Caption: to Cluster A and Cluster C separately (Bonferroni-corrected p value < 0.0001; Supplementary Data **3**)  Supplementary Data 3
Genes (11): IGFBP1, DSG2, CCNA2, COL17A1, ATP1B3, CCDC39, IL15, EIF4EBP1, STYK1, NCS1, FAT1

Column: 41467_2019_13329_MOESM6_ESM.xlsx-Supplementary_Data_3-Unnamed_90
Caption: to Cluster A and Cluster C separately (Bonferroni-corrected p value < 0.0001; Supplementary Data **3**)  Supplementary Data 3
Genes (11): NDC80, COL18A1, IGFBP3, IL32, ECT2, FBLN1, ATP5F1A, F11R, CCNB1, EIF6, CCDC40

Column: 41467_2019_13329_MOESM6_ESM.xlsx-Supplementary_Data_3-Unnamed_91
Caption: to Cluster A and Cluster C separately (Bonferroni-corrected p value < 0.0001; Supplementary Data **3**)  Supplementary Data 3
Genes (10): PKP3, FBLN5, NDUFB5, ELOVL6, COL23A1, EGLN3, CCNB2, ATP5PB, CCDC88A, IL6

Column: 41467_2019_13329_MOESM6_ESM.xlsx-Supplementary_Data_3-Unnamed_92
Caption: to Cluster A and Cluster C separately (Bonferroni-corrected p value < 0.0001; Supplementary Data **3**)  Supplementary Data 3
Genes (11): NEK2, COL4A1, CYB561, CCND1, ELOVL6, ENO1, HACL2, ATP5PF, FBN1, CXCL8, CCK

Column: 41467_2019_13329_MOESM6_ESM.xlsx-Supplementary_Data_3-Unnamed_93
Caption: to Cluster A and Cluster C separately (Bonferroni-corrected p value < 0.0001; Supplementary Data **3**)  Supplementary Data 3
Genes (11): FEZ1, ATP5MF, CCNE1, COL4A2, ERCC6L, CCKAR, EPB41L4B, INHA, NFE2L3, SH3YL1, INHBA

Column: 41467_2019_13329_MOESM6_ESM.xlsx-Supplementary_Data_3-Unnamed_94
Caption: to Cluster A and Cluster C separately (Bonferroni-corrected p value < 0.0001; Supplementary Data **3**)  Supplementary Data 3
Genes (11): NMI, COL5A1, ITGA2, IRS2, EPCAM, ERP29, GDF15, CCL1, FGF7, CCNE2, ATP5PO

Column: 41467_2019_13329_MOESM6_ESM.xlsx-Supplementary_Data_3-Unnamed_95
Caption: to Cluster A and Cluster C separately (Bonferroni-corrected p value < 0.0001; Supplementary Data **3**)  Supplementary Data 3
Genes (11): ITGA5, ETFA, PSCA, CCL11, ISG20, VEGFD, CCNF, EPHA1, COL5A2, NUDT5, DMAC2L

Column: 41467_2019_13329_MOESM6_ESM.xlsx-Supplementary_Data_3-Unnamed_96
Caption: to Cluster A and Cluster C separately (Bonferroni-corrected p value < 0.0001; Supplementary Data **3**)  Supplementary Data 3
Genes (11): NUF2, ATP6AP2, EPRS1, CCNG1, EZR, EXO1, ITGAV, CCL13, COL7A1, JMJD6, FLRT2

Column: 41467_2019_13329_MOESM6_ESM.xlsx-Supplementary_Data_3-Unnamed_97
Caption: to Cluster A and Cluster C separately (Bonferroni-corrected p value < 0.0001; Supplementary Data **3**)  Supplementary Data 3
Genes (11): FMO1, COL9A2, ITGB1, ERBB2, CCL14, PARP1, JUN, ATP6V0A2, TJP2, EXOSC7, CCNG2

Column: 41467_2019_13329_MOESM6_ESM.xlsx-Supplementary_Data_3-Unnamed_98
Caption: to Cluster A and Cluster C separately (Bonferroni-corrected p value < 0.0001; Supplementary Data **3**)  Supplementary Data 3
Genes (11): CPNE8, FMOD, KDELR3, PBK, TIMCC, FGFR3, ITGB3, CCNH, CCL15, ATP6V1H, ERCC6L

Column: 41467_2019_13329_MOESM6_ESM.xlsx-Supplementary_Data_3-Unnamed_99
Caption: to Cluster A and Cluster C separately (Bonferroni-corrected p value < 0.0001; Supplementary Data **3**)  Supplementary Data 3
Genes (11): FST, CPXM1, CCNK, KDM3A, ATR, PCNA, SINHCAF, FUT3, ESF1, ITGB5, CCL16

Column: 41467_2019_13329_MOESM6_ESM.xlsx-Supplementary_Data_3-Unnamed_100
Caption: to Cluster A and Cluster C separately (Bonferroni-corrected p value < 0.0001; Supplementary Data **3**)  Supplementary Data 3
Genes (11): PDCD10, FXYD1, CCL17, KIF5A, CCNY, FARSA, ESRP1, ATXN10, JUN, CRISPLD1, BSPRY

Column: 41467_2019_13329_MOESM6_ESM.xlsx-Supplementary_Data_3-Unnamed_101
Caption: to Cluster A and Cluster C separately (Bonferroni-corrected p value < 0.0001; Supplementary Data **3**)  Supplementary Data 3
Genes (11): CCL18, ATXN2L, LAMA1, CRLF1, TOM1L1, CCP110, FZD7, ETV1, FBL, PDCD5, KLF6

Column: 41467_2019_13329_MOESM6_ESM.xlsx-Supplementary_Data_3-Unnamed_102
Caption: to Cluster A and Cluster C separately (Bonferroni-corrected p value < 0.0001; Supplementary Data **3**)  Supplementary Data 3
Genes (11): IRF6, FDPS, CCL19, CRYAB, KLF7, CD2AP, LAMA2, GALNT12, PDSS1, ETV4, ATXN3

Column: 41467_2019_13329_MOESM6_ESM.xlsx-Supplementary_Data_3-Unnamed_103
Caption: to Cluster A and Cluster C separately (Bonferroni-corrected p value < 0.0001; Supplementary Data **3**)  Supplementary Data 3
Genes (11): EXOSC5, CDC14A, GAS1, LAMA3, CCL2, EPB41L4B, FGFR1, PFDN2, KLHL24, CSDC2, AURKA

Column: 41467_2019_13329_MOESM6_ESM.xlsx-Supplementary_Data_3-Unnamed_104
Caption: to Cluster A and Cluster C separately (Bonferroni-corrected p value < 0.0001; Supplementary Data **3**)  Supplementary Data 3
Genes (11): SPDEF, LAMC1, PKMYT1, CDC16, CSPG4, FH, EXOSC9, AURKB, CCL20, LALBA, GAS7

Column: 41467_2019_13329_MOESM6_ESM.xlsx-Supplementary_Data_3-Unnamed_105
Caption: to Cluster A and Cluster C separately (Bonferroni-corrected p value < 0.0001; Supplementary Data **3**)  Supplementary Data 3
Genes (11): G3BP1, OCLN, PPIL1, FABP5, GDF10, CSRP2, LARGE1, AURKC, CCL21, LAMC2, CDC20

Column: 41467_2019_13329_MOESM6_ESM.xlsx-Supplementary_Data_3-Unnamed_106
Caption: to Cluster A and Cluster C separately (Bonferroni-corrected p value < 0.0001; Supplementary Data **3**)  Supplementary Data 3
Genes (10): ABHD17B, GFPT2, DESI2, CDC23, CCL22, CCN2, P3H1, LDHA, LRRC1, AZIN1

Column: 41467_2019_13329_MOESM6_ESM.xlsx-Supplementary_Data_3-Unnamed_107
Caption: to Cluster A and Cluster C separately (Bonferroni-corrected p value < 0.0001; Supplementary Data **3**)  Supplementary Data 3
Genes (11): B3GALT5, CTNNAL1, GLT8D2, TENT5B, MISP, GART, CDC25A, PRC1, LDHC, LGALS1, CCL23

Column: 41467_2019_13329_MOESM6_ESM.xlsx-Supplementary_Data_3-Unnamed_108
Caption: to Cluster A and Cluster C separately (Bonferroni-corrected p value < 0.0001; Supplementary Data **3**)  Supplementary Data 3
Genes (10): GEMIN2, LOX, CDC25B, QTGAL, PRIM2, ABHD11, SINHCAF, CCL24, GPC3, CXCL14

Column: 41467_2019_13329_MOESM6_ESM.xlsx-Supplementary_Data_3-Unnamed_109
Caption: to Cluster A and Cluster C separately (Bonferroni-corrected p value < 0.0001; Supplementary Data **3**)  Supplementary Data 3
Genes (11): LXN, PROSER1, EPS8L2, CCL25, LOXL1, CDC25C, PIMREG, B4GALNT1, GPC4, CYGB, GEMIN6

Column: 41467_2019_13329_MOESM6_ESM.xlsx-Supplementary_Data_3-Unnamed_110
Caption: to Cluster A and Cluster C separately (Bonferroni-corrected p value < 0.0001; Supplementary Data **3**)  Supplementary Data 3
Genes (11): BAG1, CDC26, NSG1, LOXL2, MAFF, MYO6, CCL26, PRPF18, GJA1, FANCL, GPNMB

Column: 41467_2019_13329_MOESM6_ESM.xlsx-Supplementary_Data_3-Unnamed_111
Caption: to Cluster A and Cluster C separately (Bonferroni-corrected p value < 0.0001; Supplementary Data **3**)  Supplementary Data 3
Genes (11): GRIA3, CCL27, DCBLD2, TSPAN8, FEN1, CDC27, GLDC, MAP3K1, PSMA3, LRP1, BAGE

Column: 41467_2019_13329_MOESM6_ESM.xlsx-Supplementary_Data_3-Unnamed_112
Caption: to Cluster A and Cluster C separately (Bonferroni-corrected p value < 0.0001; Supplementary Data **3**)  Supplementary Data 3
Genes (11): GSN, MIF, GLO1, BARD1, FGF13, MST1R, CDC34, PSMB4, DCHS1, CCL28, LRRC15

Column: 41467_2019_13329_MOESM6_ESM.xlsx-Supplementary_Data_3-Unnamed_113
Caption: to Cluster A and Cluster C separately (Bonferroni-corrected p value < 0.0001; Supplementary Data **3**)  Supplementary Data 3
Genes (11): LUM, FGF2, DCUN1D3, BAX, GSTM3, CCL3, CDC45, SLC16A5, MT1E, PTS, GMNN

Column: 41467_2019_13329_MOESM6_ESM.xlsx-Supplementary_Data_3-Unnamed_114
Caption: to Cluster A and Cluster C separately (Bonferroni-corrected p value < 0.0001; Supplementary Data **3**)  Supplementary Data 3
Genes (11): MAGEE1, GNA14, FGFR1, CDC5L, DKK3, MT2A, ADGRG1, CCL3L1, BAZ1A, GSTM5, PTTG1

Column: 41467_2019_13329_MOESM6_ESM.xlsx-Supplementary_Data_3-Unnamed_115
Caption: to Cluster A and Cluster C separately (Bonferroni-corrected p value < 0.0001; Supplementary Data **3**)  Supplementary Data 3
Genes (11): HAS1, PURB, CDC6, GNL3, DLK2, FKBP5, MATN2, BAZ1B, MXI1, AZGP1, CCL3L3

Column: 41467_2019_13329_MOESM6_ESM.xlsx-Supplementary_Data_3-Unnamed_116
Caption: to Cluster A and Cluster C separately (Bonferroni-corrected p value < 0.0001; Supplementary Data **3**)  Supplementary Data 3
Genes (11): CCL4, RACGAP1, BCAS2, TOB1, CDC7, GNPDA1, MATN3, FOXD3, HDAC4, DLL1, MYH9

Column: 41467_2019_13329_MOESM6_ESM.xlsx-Supplementary_Data_3-Unnamed_117
Caption: to Cluster A and Cluster C separately (Bonferroni-corrected p value < 0.0001; Supplementary Data **3**)  Supplementary Data 3
Genes (11): NAGK, BCAT1, SLC35A3, CCL4L2, MCM7, FOXO1, HNMT, GSPT2, CDCA2, RAD51, DMWD

Column: 41467_2019_13329_MOESM6_ESM.xlsx-Supplementary_Data_3-Unnamed_118
Caption: to Cluster A and Cluster C separately (Bonferroni-corrected p value < 0.0001; Supplementary Data **3**)  Supplementary Data 3
Genes (11): DOCK10, BCL2L11, RAD51AP1, NCAN, FRAT2, TRPM4, CCL5, CDCA3, MEST, HOXC6, GTSE1

Column: 41467_2019_13329_MOESM6_ESM.xlsx-Supplementary_Data_3-Unnamed_119
Caption: to Cluster A and Cluster C separately (Bonferroni-corrected p value < 0.0001; Supplementary Data **3**)  Supplementary Data 3
Genes (11): HSPB8, FUBP1, CCL7, BCL7A, RAD54L, MFAP5, DPYSL3, CDCA5, PHLDA2, NDRG1, HADH

Column: 41467_2019_13329_MOESM6_ESM.xlsx-Supplementary_Data_3-Unnamed_120
Caption: to Cluster A and Cluster C separately (Bonferroni-corrected p value < 0.0001; Supplementary Data **3**)  Supplementary Data 3
Genes (11): CCL8, RANBP1, VAMP8, BCL7B, DST, FXR1, NDST1, HAT1, HTRA1, MGP, CDCA8

Column: 41467_2019_13329_MOESM6_ESM.xlsx-Supplementary_Data_3-Unnamed_121
Caption: to Cluster A and Cluster C separately (Bonferroni-corrected p value < 0.0001; Supplementary Data **3**)  Supplementary Data 3
Genes (11): RBM8A, IGF1, HAUS1, SLC67A1, BET1, FZD5, CDH13, NDST2, CCR1, DUSP6, MMP1

Column: 41467_2019_13329_MOESM6_ESM.xlsx-Supplementary_Data_3-Unnamed_122
Caption: to Cluster A and Cluster C separately (Bonferroni-corrected p value < 0.0001; Supplementary Data **3**)  Supplementary Data 3
Genes (11): IGFBP3, MMP14, DUSP7, BFSP1, NEDD4L, CCR2, AKR1B10, RDX, HDAC1, FZD7, CDK1

Column: 41467_2019_13329_MOESM6_ESM.xlsx-Supplementary_Data_3-Unnamed_123
Caption: to Cluster A and Cluster C separately (Bonferroni-corrected p value < 0.0001; Supplementary Data **3**)  Supplementary Data 3
Genes (11): DZIP1L, BFSP2, NFIL3, VAV3, G3BP1, MMP2, HELLS, CCR4, RFC4, CDK11A, IGFBP6

Column: 41467_2019_13329_MOESM6_ESM.xlsx-Supplementary_Data_3-Unnamed_124
Caption: to Cluster A and Cluster C separately (Bonferroni-corrected p value < 0.0001; Supplementary Data **3**)  Supplementary Data 3
Genes (11): NR3C1, EBF3, HMGB2, RIT1, BLK, G3BP2, MMP3, CCR5, CDK11B, INHBA, SPAG1

Column: 41467_2019_13329_MOESM6_ESM.xlsx-Supplementary_Data_3-Unnamed_125
Caption: to Cluster A and Cluster C separately (Bonferroni-corrected p value < 0.0001; Supplementary Data **3**)  Supplementary Data 3
Genes (11): CDK14, ABCC3, CCR6, P4HA1, HMGN5, GABRA5, BLM, EDARADD, IRS1, MSX1, RRAGD

Column: 41467_2019_13329_MOESM6_ESM.xlsx-Supplementary_Data_3-Unnamed_126
Caption: to Cluster A and Cluster C separately (Bonferroni-corrected p value < 0.0001; Supplementary Data **3**)  Supplementary Data 3
Genes (11): IRS2, MXRA5, EDNRB, CCR7, RRM2, BLMH, SYNGR2, P4HA2, GABRB3, CDK2, JPT1

Column: 41467_2019_13329_MOESM6_ESM.xlsx-Supplementary_Data_3-Unnamed_127
Caption: to Cluster A and Cluster C separately (Bonferroni-corrected p value < 0.0001; Supplementary Data **3**)  Supplementary Data 3
Genes (11): STAP2, CDK3, BLNK, ISLR, GAD1, S100A11, CD151, HNRNPA1, PAM, MYL9, EEPD1

Column: 41467_2019_13329_MOESM6_ESM.xlsx-Supplementary_Data_3-Unnamed_128
Caption: to Cluster A and Cluster C separately (Bonferroni-corrected p value < 0.0001; Supplementary Data **3**)  Supplementary Data 3
Genes (11): PGCKA1, CD177, GAL, ITGA8, CDK4, CLXN, MYLK, S100A9, BMP7, PCK1, HNRNPAB

Column: 41467_2019_13329_MOESM6_ESM.xlsx-Supplementary_Data_3-Unnamed_129
Caption: to Cluster A and Cluster C separately (Bonferroni-corrected p value < 0.0001; Supplementary Data **3**)  Supplementary Data 3
Genes (10): NID2, CDK5RAP2, PPL, HNRNPK, EFNB1, BMS1, ITGBL1, GART, CD2, PDGFB

Column: 41467_2019_13329_MOESM6_ESM.xlsx-Supplementary_Data_3-Unnamed_130
Caption: to Cluster A and Cluster C separately (Bonferroni-corrected p value < 0.0001; Supplementary Data **3**)  Supplementary Data 3
Genes (11): SLC25A5, KCND2, CD24, CDK5RAP3, NNMT, PLLP, BNIP1, GDF3, PDK1, EGFR, HNRNPL

Column: 41467_2019_13329_MOESM6_ESM.xlsx-Supplementary_Data_3-Unnamed_131
Caption: to Cluster A and Cluster C separately (Bonferroni-corrected p value < 0.0001; Supplementary Data **3**)  Supplementary Data 3
Genes (11): PDK3, GINS2, KCNK1, NOTCH2, CDK6, CD244, SMAD2, DSG2, BNIP2, HSPA14, EGR2

Column: 41467_2019_13329_MOESM6_ESM.xlsx-Supplementary_Data_3-Unnamed_132
Caption: to Cluster A and Cluster C separately (Bonferroni-corrected p value < 0.0001; Supplementary Data **3**)  Supplementary Data 3
Genes (11): SNRPD1, NT5E, PFKFB3, BOLA2, HDHD3, CD248, KIAA0930, CDK7, GINS4, HSPA9, EGR3

Column: 41467_2019_13329_MOESM6_ESM.xlsx-Supplementary_Data_3-Unnamed_133
Caption: to Cluster A and Cluster C separately (Bonferroni-corrected p value < 0.0001; Supplementary Data **3**)  Supplementary Data 3
Genes (10): GJA1, CDKN1A, CD2AP, EID3, PFKL, NTM, SNRPG, BOP1, HSPE1, LAMA2

Column: 41467_2019_13329_MOESM6_ESM.xlsx-Supplementary_Data_3-Unnamed_134
Caption: to Cluster A and Cluster C separately (Bonferroni-corrected p value < 0.0001; Supplementary Data **3**)  Supplementary Data 3
Genes (11): SPAG5, ELK3, CD34, CDKN1B, IARS1, OXTR, LIF, PFKP, GLDC, BPI, MANSC1

Column: 41467_2019_13329_MOESM6_ESM.xlsx-Supplementary_Data_3-Unnamed_135
Caption: to Cluster A and Cluster C separately (Bonferroni-corrected p value < 0.0001; Supplementary Data **3**)  Supplementary Data 3
Genes (11): SYNE3, SRPK1, CDKN2A, DHCR24, BRAF, PCOLCE, GMNN, IPO9, ELOVL4, CD44, PGAM2

Column: 41467_2019_13329_MOESM6_ESM.xlsx-Supplementary_Data_3-Unnamed_136
Caption: to Cluster A and Cluster C separately (Bonferroni-corrected p value < 0.0001; Supplementary Data **3**)  Supplementary Data 3
Genes (11): CD47, KIF11, PCOLCE2, BRAP, CDKN2B, STMN1, LOX, PGF, EPN3, ENC1, GNL3

Column: 41467_2019_13329_MOESM6_ESM.xlsx-Supplementary_Data_3-Unnamed_137
Caption: to Cluster A and Cluster C separately (Bonferroni-corrected p value < 0.0001; Supplementary Data **3**)  Supplementary Data 3
Genes (11): SUV39H2, TUFT1, CD48, KIF20A, CDKN2C, BRCA1, LPAR1, GNPTAB, PDGFRB, ENPP2, PGK1

Column: 41467_2019_13329_MOESM6_ESM.xlsx-Supplementary_Data_3-Unnamed_138
Caption: to Cluster A and Cluster C separately (Bonferroni-corrected p value < 0.0001; Supplementary Data **3**)  Supplementary Data 3
Genes (11): CD58, EPAS1, LRP1, BRCA2, PGM1, PDLIM4, TFRC, KIF22, CDKN2D, GPC4, GMDS

Column: 41467_2019_13329_MOESM6_ESM.xlsx-Supplementary_Data_3-Unnamed_139
Caption: to Cluster A and Cluster C separately (Bonferroni-corrected p value < 0.0001; Supplementary Data **3**)  Supplementary Data 3
Genes (11): KIF23, TMEM14A, BTAF1, GPM6B, CD63, PGM2, CDKN3, LRP1B, PFN2, EXPH5, EPDR1

Column: 41467_2019_13329_MOESM6_ESM.xlsx-Supplementary_Data_3-Unnamed_140
Caption: to Cluster A and Cluster C separately (Bonferroni-corrected p value < 0.0001; Supplementary Data **3**)  Supplementary Data 3
Genes (11): KIF4A, EPHB1, CDT1, TMSB10, CD74, DSP, BTF3, GPR176, PHKG1, LRRC17, PLAUR

Column: 41467_2019_13329_MOESM6_ESM.xlsx-Supplementary_Data_3-Unnamed_141
Caption: to Cluster A and Cluster C separately (Bonferroni-corrected p value < 0.0001; Supplementary Data **3**)  Supplementary Data 3
Genes (10): CD84, GPR19, KPNA2, TOP2A, PLOD1, CENPA, LTBP2, ERF, SDC4, PIM1

Column: 41467_2019_13329_MOESM6_ESM.xlsx-Supplementary_Data_3-Unnamed_142
Caption: to Cluster A and Cluster C separately (Bonferroni-corrected p value < 0.0001; Supplementary Data **3**)  Supplementary Data 3
Genes (11): KPNA6, ADGRG2, IL20RA, BTK, ETS1, CENPC, CDC42, TP53BP2, LUM, PLOD2, PKLR

Column: 41467_2019_13329_MOESM6_ESM.xlsx-Supplementary_Data_3-Unnamed_143
Caption: to Cluster A and Cluster C separately (Bonferroni-corrected p value < 0.0001; Supplementary Data **3**)  Supplementary Data 3
Genes (11): CENPE, BUB1, PLOD3, KRAS, MAFB, GPRC5B, CDC42BPA, ETV5, PKP1, FAM174B, TTK

Column: 41467_2019_13329_MOESM6_ESM.xlsx-Supplementary_Data_3-Unnamed_144
Caption: to Cluster A and Cluster C separately (Bonferroni-corrected p value < 0.0001; Supplementary Data **3**)  Supplementary Data 3
Genes (11): LARGE2, LMNB1, BUB1B, CDC42BPB, MAN1C1, TYMS, EVC, PLAC8, PMEPA1, CENPF, PTPRF

Column: 41467_2019_13329_MOESM6_ESM.xlsx-Supplementary_Data_3-Unnamed_145
Caption: to Cluster A and Cluster C separately (Bonferroni-corrected p value < 0.0001; Supplementary Data **3**)  Supplementary Data 3
Genes (11): BUB3, PLAUR, EXT1, SORD, LSM10, HAS3, CPAP, UBE2T, MBP, CDH13, PMP22

Column: 41467_2019_13329_MOESM6_ESM.xlsx-Supplementary_Data_3-Unnamed_146
Caption: to Cluster A and Cluster C separately (Bonferroni-corrected p value < 0.0001; Supplementary Data **3**)  Supplementary Data 3
Genes (10): UGGT1, HELLS, FABP5, GAS1, PLIN2, BUD31, CENPN, LSM2, CDH2, POSTN

Column: 41467_2019_13329_MOESM6_ESM.xlsx-Supplementary_Data_3-Unnamed_147
Caption: to Cluster A and Cluster C separately (Bonferroni-corrected p value < 0.0001; Supplementary Data **3**)  Supplementary Data 3
Genes (11): HESX1, PNRC1, CXCL12, RFLNB, MEIS1, LSM4, CDK1, PPIB, BYSL, WDR26, CENPT

Column: 41467_2019_13329_MOESM6_ESM.xlsx-Supplementary_Data_3-Unnamed_148
Caption: to Cluster A and Cluster C separately (Bonferroni-corrected p value < 0.0001; Supplementary Data **3**)  Supplementary Data 3
Genes (10): BZW1, LSM5, PPARGC1A, CENPV, PRRX1, C1QTNF12, MEIS2, HMGA1, CDK5, ZEB1

Column: 41467_2019_13329_MOESM6_ESM.xlsx-Supplementary_Data_3-Unnamed_149
Caption: to Cluster A and Cluster C separately (Bonferroni-corrected p value < 0.0001; Supplementary Data **3**)  Supplementary Data 3
Genes (10): EDRF1, PRSS2, EVA1A, CDK5R1, HMGB3, CENPW, GLYR1, PPFIA4, MEST, LYPLA1

Column: 41467_2019_13329_MOESM6_ESM.xlsx-Supplementary_Data_3-Unnamed_150
Caption: to Cluster A and Cluster C separately (Bonferroni-corrected p value < 0.0001; Supplementary Data **3**)  Supplementary Data 3
Genes (10): FAM184A, PTHLH, PPP1R15A, CEP135, HMMR, R3HCC1L, FHL1, MAD2L1, MFAP2, CDK5R2

Column: 41467_2019_13329_MOESM6_ESM.xlsx-Supplementary_Data_3-Unnamed_151
Caption: to Cluster A and Cluster C separately (Bonferroni-corrected p value < 0.0001; Supplementary Data **3**)  Supplementary Data 3
Genes (10): PTX3, CEP152, TMEM255B, FERMT2, MFAP4, MAPK13, PPP1R3C, FAM216A, HNRNPAB, CDKL5

Column: 41467_2019_13329_MOESM6_ESM.xlsx-Supplementary_Data_3-Unnamed_152
Caption: to Cluster A and Cluster C separately (Bonferroni-corrected p value < 0.0001; Supplementary Data **3**)  Supplementary Data 3
Genes (10): CEP164, HOMER1, FAS, MFAP5, C1S, PRDX5, PVR, MCM2, CEACAM1, TEX30

Column: 41467_2019_13329_MOESM6_ESM.xlsx-Supplementary_Data_3-Unnamed_153
Caption: to Cluster A and Cluster C separately (Bonferroni-corrected p value < 0.0001; Supplementary Data **3**)  Supplementary Data 3
Genes (10): CEACAM6, ATP5MJ, HPS3, QSOX1, FYN, FBLN1, PRKCA, MCM3, CEP192, MGP

Column: 41467_2019_13329_MOESM6_ESM.xlsx-Supplementary_Data_3-Unnamed_154
Caption: to Cluster A and Cluster C separately (Bonferroni-corrected p value < 0.0001; Supplementary Data **3**)  Supplementary Data 3
Genes (10): CEACAM8, MCM4, CEP250, FBLN7, WIPF1, RGS4, CFAP20, CAVIN3, MITF, HSPA4

Column: 41467_2019_13329_MOESM6_ESM.xlsx-Supplementary_Data_3-Unnamed_155
Caption: to Cluster A and Cluster C separately (Bonferroni-corrected p value < 0.0001; Supplementary Data **3**)  Supplementary Data 3
Genes (10): HSPA8, MCM5, CYP1B1, MME, CAVIN1, CELF3, RHOB, FBXO30, CEP290, LYRM9

Column: 41467_2019_13329_MOESM6_ESM.xlsx-Supplementary_Data_3-Unnamed_156
Caption: to Cluster A and Cluster C separately (Bonferroni-corrected p value < 0.0001; Supplementary Data **3**)  Supplementary Data 3
Genes (10): CEP41, MMP2, KXD1, PYGM, FERMT2, HSPD1, SAT1, CELSR1, SERPING1, MCM7

Column: 41467_2019_13329_MOESM6_ESM.xlsx-Supplementary_Data_3-Unnamed_157
Caption: to Cluster A and Cluster C separately (Bonferroni-corrected p value < 0.0001; Supplementary Data **3**)  Supplementary Data 3
Genes (10): MID1IP1, FEZ1, SERPINF1, MRC2, CEP55, CELSR3, RBPJ, C1D, SCG2, IDO1

Column: 41467_2019_13329_MOESM6_ESM.xlsx-Supplementary_Data_3-Unnamed_158
Caption: to Cluster A and Cluster C separately (Bonferroni-corrected p value < 0.0001; Supplementary Data **3**)  Supplementary Data 3
Genes (10): MSC, C1QBP, CEP57, FGFRL1, CEND1, VCAM1, RORA, NIFK, SDC1, IFITM1

Column: 41467_2019_13329_MOESM6_ESM.xlsx-Supplementary_Data_3-Unnamed_159
Caption: to Cluster A and Cluster C separately (Bonferroni-corrected p value < 0.0001; Supplementary Data **3**)  Supplementary Data 3
Genes (10): MXRA5, CEP57L1, GCFC2, FGL2, IGF2BP2, SDC4, RRAGD, MAP1B, MRPL11, CENPV

Column: 41467_2019_13329_MOESM6_ESM.xlsx-Supplementary_Data_3-Unnamed_160
Caption: to Cluster A and Cluster C separately (Bonferroni-corrected p value < 0.0001; Supplementary Data **3**)  Supplementary Data 3
Genes (9): SERPINE1, FHL1, S100A4, MXRA8, CEP63, CER1, IGF2BP3, MRPL12, TCF4

Column: 41467_2019_13329_MOESM6_ESM.xlsx-Supplementary_Data_3-Unnamed_161
Caption: to Cluster A and Cluster C separately (Bonferroni-corrected p value < 0.0001; Supplementary Data **3**)  Supplementary Data 3
Genes (9): SRPX, ILF3, CHGA, MRPL13, MYH11, SERPINE2, CEP70, FHOD3, SAP30

Column: 41467_2019_13329_MOESM6_ESM.xlsx-Supplementary_Data_3-Unnamed_162
Caption: to Cluster A and Cluster C separately (Bonferroni-corrected p value < 0.0001; Supplementary Data **3**)  Supplementary Data 3
Genes (10): FJX1, CEP72, EMP3, SCARB1, CHL1, OARD1, MRPL15, MYOC, NMRK2, SERPINH1

Column: 41467_2019_13329_MOESM6_ESM.xlsx-Supplementary_Data_3-Unnamed_163
Caption: to Cluster A and Cluster C separately (Bonferroni-corrected p value < 0.0001; Supplementary Data **3**)  Supplementary Data 3
Genes (10): DPT, ITPR3, CEP76, FLNC, SFRP1, MRPL16, SAPCD1, NET1, SDC2, CKLF

Column: 41467_2019_13329_MOESM6_ESM.xlsx-Supplementary_Data_3-Unnamed_164
Caption: to Cluster A and Cluster C separately (Bonferroni-corrected p value < 0.0001; Supplementary Data **3**)  Supplementary Data 3
Genes (10): MRPL37, CLRN1, FLRT2, CALD1, C6orf62, NOTCH2, SDC3, SFRP4, CEP78, JARID2

Column: 41467_2019_13329_MOESM6_ESM.xlsx-Supplementary_Data_3-Unnamed_165
Caption: to Cluster A and Cluster C separately (Bonferroni-corrected p value < 0.0001; Supplementary Data **3**)  Supplementary Data 3
Genes (9): PTGIS, CNTN2, SDC4, SGCB, FMOD, TMEM243, ANOS1, CETN1, MRPL39

Column: 41467_2019_13329_MOESM6_ESM.xlsx-Supplementary_Data_3-Unnamed_166
Caption: to Cluster A and Cluster C separately (Bonferroni-corrected p value < 0.0001; Supplementary Data **3**)  Supplementary Data 3
Genes (10): FOXP1, MRPL4, COA1, COL1A1, KAT7, CETN2, SELENBP1, SGCD, VIM, NOVA1
